Paper: PMC6558770
Gene lists read by software from the paper's tables and supplementary files (Rummagene). Names were converted to human gene symbols, whatever the organism studied; row order is not kept.

Column: 12917_2019_1944_MOESM3_ESM.xlsx-Sheet1-Unnamed_1
Caption: database with context++ scores < −0.40, which is based on compensatory binding in the **3**  Table S3. The putative mRNA targets of dysregulated miRNAs by using the TargetScan database. (XLSX 45 kb)
Genes (579): ABCB9 ABHD15 ABHD6 ACBD5 ADAMTS17 ADAMTS18 ADAMTS9 ADAR ADO AFDN AHR AKAP19 AKT3 AMMECR1L ANKRD10 ANKRD29 ANKRD30A AP1S2 AP3S1 AP4E1 APP ARC ARHGAP29 ARHGAP5 ARL6IP5 ARPP19 ASAH2 ASAH2B ASPG ASPN ATG5 ATOH8 B3GLCT BAIAP2L1 BDP1 BECN1 BEND4 BHLHA15 BHLHE40 BLOC1S6 BMP2 BMPR1A BNC2 BOD1L2 BTG2 C10orf67 C11orf86 C14orf132 C1QTNF6 C21orf91 CABP1 CACNB4 CADM2 CALB2 CALM1 CAPZA1 CAV2 CAVIN2 CBX6 CCDC117 CCDC179 CCDC73 CCL8 CCND2 CCNE2 CCNJ CCSAP CCT6A CD200R1 CD28 CD80 CD83 CDADC1 CDC5L CDHR3 CDK2AP2 CDKN1B CDKN2AIP CDPF1 CERS1 CFAP418 CFDP1 CFL2 CHD1 CHFR CHIC1 CLCN6 CLEC12B CLN5 CLVS1 COL13A1 COL15A1 COL27A1 COL2A1 COL3A1 COL4A5 COL5A3 COL7A1 COQ3 CPLX2 CREBL2 CRKL CRMP1 CTXN1 CTXN2 CXCL10 CYP26A1 CYP3A5 DBF4 DCAF4L2 DCAKD DCDC2 DCLK3 DDX19A DEFB110 DLD DLGAP1 DLGAP2 DLL1 DNAJC13 DNAJC25-GNG10 DNASE1L2 DNMT3A DNMT3B DOK6 DPF2 DSC2 DSEL EDA2R EEF1A1 EEIG2 EIF4G3 ELAVL2 ELN ELOC EPC2 EPS15 EREG ERG ERG28 ERH ESM1 ETV4 EVI2B EXTL1 F7 FAM13B FAM209A FAM43B FAM53C FAP FBXO28 FEZ2 FGF7 FLT1 FOXD4 FOXD4L1 FOXD4L3 FOXD4L6 FOXG1 FOXJ2 FOXO3 FSTL1 FUT9 FXYD4 GABARAP GABRA1 GABRA5 GADD45A GAGE10 GAGE12C GAGE12D GAGE12E GAGE12F GAGE12G GAGE12H GAGE12J GAGE13 GAGE2A GAGE2B GAGE2C GAGE2D GAGE2E GARRE1 GAS6 GATA5 GCC2 GCFC2 GFI1 GGT5 GHITM GIT2 GLCCI1 GLO1 GLRA3 GNAQ GNG10 GNG12 GP9 GPCPD1 GPR78 GPRIN1 GPX2 GRIK1 GSKIP GTF2A1 GYG1 HAND1 HAS3 HBP1 HEATR4 HEYL HHAT HHLA2 HMBS HMG20A HMGA1 HMGA2 HNRNPD HOXA5 HOXA7 HOXA9 HOXB6 HOXB7 HOXB8 HOXC8 HP1BP3 HRK IDH1 IER2 IFFO1 IFI30 IGF2BP1 IGF2BP3 IGSF1 IK IL1A IL2 IL7 ILK IMMP2L ING5 INTS8 IRAK1 ISG20L2 KALRN KAT8 KBTBD4 KCNAB2 KCNC3 KCNJ13 KCNJ6 KCNK1 KCNK10 KCTD21 KLF7 KLHL20 KLHL23 KRABD1 KRT85 KRTAP5-4 LASP1 LBR LCLAT1 LCOR LETMD1 LFNG LGI1 LGSN LHFPL2 LHFPL6 LHX5 LIN28A LIN28B LIN7B LMBR1L LMO7 LOXL2 LRIG2 LRIG3 LSM10 LSM11 MACIR MAP3K1 MAP3K2 MAP4K3 MCFD2 MCM7 MED6 MED8 MFAP2 MFAP3 MIER1 MINDY2 MLNR MMD MOB1B MOCS1 MROH8 MRPL34 MRPS34 MSN MTFR1 MTHFR MXD1 MYB MYBPC2 MYOZ1 NAA40 NABP1 NAP1L5 NAPB NAV1 NAV3 NBEAL1 NEDD4 NEK11 NEUROD1 NFIB NFRKB NHLH2 NLGN1 NME4 NMT1 NOP16 NOP2 NOP9 NOVA1 NPAT NPPC NPTN NR2C2AP NR5A2 NR6A1 NRAS NREP NRGN NRL NRXN1 NUDT17 NUMB NUP62CL NUS1 NXPH2 OR10W1 OR52L1 OR52N5 OSBPL3 OTOR P4HA3 PABIR3 PACRGL PAGE1 PAH PAIP2 PALD1 PAPPA PCBD2 PFN2 PGM1 PGR PI15 PIGA PLAGL2 PLK3 PMAIP1 POGLUT2 POLE3 POLR2J2 POLR3G POMGNT1 PPA2 PPCDC PPIC PPP6R2 PRDM1 PRKAB2 PRKCD PRPF40A PRR23B PRR29 PSMD11 PTEN PTHLH PTP4A1 PTPN13 PTPN21 PXYLP1 PYCR1 QKI RAB21 RAD51AP2 RAD54B RANBP9 RAP1B RAP2C RARB RASA1 RASSF2 RASSF8 RBAK RBBP7 RBPMS RCC2 RCN3 REXO1 RFX6 RGS3 RGS7BP RHOG RHOQ RIIAD1 RNASE9 RNF145 RNF148 RNF39 RORB RPS16 RREB1 RSPO4 S100A8 SAMD3 SAMD4A SAMHD1 SAMTOR SCAMP1 SCD SCML2 SCRG1 SDAD1 SEC14L5 SEC23A SEC23IP SERP1 SESN1 SGCZ SH3PXD2B SHLD2 SKIDA1 SLAMF6 SLC13A5 SLC18A1 SLC25A16 SLC25A31 SLC25A35 SLC25A48 SLC30A6 SLC36A1 SLC38A2 SLC48A1 SLC4A7 SLC5A3 SLF2 SMAP1 SNAI1 SNIP1 SNRPD2 SNX24 SNX27 SOCS1 SOCS2 SOCS3 SOX7 SP140L SPARC SPAST SPATA2 SPATA31A1 SPATA31A3 SPATA31A5 SPATA31A6 SPATA31A7 SPRR2A SPRR2B SPRR2D SPRR2E SPRR2F SPRYD7 SRSF7 SS18L1 STK24 STK38L STMP1 STOX2 STRADB SYNDIG1 SYT10 TACR3 TBK1 TCAIM TCHP TCIM TDRKH TEDDM1 TENT2 TET3 TFEC TFRC THAP1 TIA1 TIMP2 TIMP3 TLN1 TLR4 TMEFF2 TMEM121 TMEM161B TMEM178B TMEM200C TMEM41B TMEM65 TNFRSF11B TNFRSF25 TNFSF14 TOB1 TOB2 TOGARAM1 TPM1 TRAF4 TREM2 TRIB2 TSLIG3A TSPAN12 TSPAN17 TTC13 TTPA TUBB4A TXNRD1 U2AF1L4 UBE2E1 UBE2I UBE2W UBXN6 UCP3 UPF1 USP25 USP27X USP3 USP51 UTP14C VIRMA VSNL1 WAPL WARS2 WNK3 WNT16 WNT7B XKR4 YDJC YWHAG ZBTB26 ZBTB32 ZBTB35 ZDHHC13 ZDHHC20 ZDHHC21 ZEB1 ZEB2 ZFAND6 ZFP36L1 ZFPM2 ZG16B ZMYND11 ZNF256 ZNF282 ZNF3 ZNF366 ZNF385D ZNF454 ZNF471 ZNF487 ZNF527 ZNF532 ZNF667 ZNF699 ZNF763 ZNF780B ZNF804B ZNRF1
